Paper: PMC9585054
Source: Rummagene, which extracts columns of genes from supplementary tables. Genes are given as human symbols even where the study used another organism, and not in the table's order.

Column: 41467_2022_34001_MOESM3_ESM.xlsx-Fig_2b-gene
Genes (13): LYZ, CX3CR1, CXCR4, TMEM119, P2RY12, SIGLEC1, CD4, CD3E, CCR2, TNF, NCR1, CD8A, CCL2
